Paper: PMC12385123
Gene lists read by software from the paper's tables and supplementary files (Rummagene). Names were converted to human gene symbols, whatever the organism studied; row order is not kept.

Column: cells-14-01291.nxml-Table_1-Target
Genes (5): COL10A1, COL1A1, COL2A1, GAPDH, SOX9
